Source: Rummagene, which extracts columns of genes from supplementary tables. Genes are given as human symbols even where the study used another organism, and not in the table's order.

Genes (6): CYP11A1, WT1, DDX4, DAZL, CYP17A1, STAR
Column: Table1.DOCX-1-Antibodies_Reagent
Caption: Click here for additional data file

Paper: PMC9461136
